Paper: PMC2846441
Gene lists read by software from the paper's tables and supplementary files (Rummagene). Names were converted to human gene symbols, whatever the organism studied; row order is not kept.

Column: dyp173.nxml--Gene_symbol
Caption: transferase and monoamine oxidase (MAO-A). The full list of selected genes is outlined in **Table 1**  Genotyping of the ROOTS cohortBDNFBDNF, BDNFOSSLC6A4HTR1AHTR2AHTR2CTPH2MAOANTRK2COMT, ARVCFGAD1NR3C1NR3C2
Genes (11): TPH2, NR3C1, NR3C2, NTRK2, GAD1, SLC6A4, BDNF, HTR2A, HTR2C, HTR1A, MAOA
